Paper: PMC6713718
Source: Rummagene, which extracts columns of genes from supplementary tables. Genes are given as human symbols even where the study used another organism, and not in the table's order.

Column: Table_1.xlsx-Table_S1-Unnamed_1
Caption: selected as candidate genes, which were highly associated with the pathogenesis of PCD ( **Supplemental Table S1**)  Click here for additional data file
Genes (43): CCDC39, CCDC40, CCNO, CFAP298, CFAP53, DNAAF1, DNAAF11, DNAAF19, DNAAF2, DNAAF3, DNAAF4, DNAAF5, DNAAF6, DNAH1, DNAH11, DNAH5, DNAH6, DNAH8, DNAI1, DNAI2, DNAJB13, DNAL1, DRC1, DRC2, DRC4, GALNT11, HYDIN, MCIDAS, NME8, ODAD1, ODAD2, ODAD3, ODAD4, OFD1, RPGR, RSPH1, RSPH3, RSPH4A, RSPH9, SPAG1, STK36, STK4, ZMYND10

Column: Table_1.xlsx-Table_S1-Unnamed_2
Caption: selected as candidate genes, which were highly associated with the pathogenesis of PCD ( **Supplemental Table S1**)  Click here for additional data file
Genes (7): DNAAF1, DNAAF2, DNAAF4, DNAAF5, DRC1, DRC2, NME8

Column: Table_1.xlsx-Table_S2-Table_S2_Primers_for_real-time_PCR
Caption: selected as candidate genes, which were highly associated with the pathogenesis of PCD ( **Supplemental Table S1**)  Click here for additional data file
Genes (5): ADAM17, HES1, MYC, NOTCH1, TCEAL1

Column: Table_1.xlsx-Table_S3-Unnamed_6
Caption: selected as candidate genes, which were highly associated with the pathogenesis of PCD ( **Supplemental Table S1**)  Click here for additional data file
Genes (17): CCDC40, DNAAF1, DNAAF11, DNAAF2, DNAH1, DNAH11, DNAH5, DNAH8, DNAI1, DNAI2, DRC1, GALNT11, HYDIN, ODAD1, RPGR, STK36, STK4

Column: fgene-10-00749.nxml--refGene
Caption: in the methodology. With further filtering using integrated bioinformatics pipeline and software, we identified **3**  Variants pathogenicity assessment and interpretation by the ACMG guidelineDNAH1DNAH11CCDC40DNAI1LRRC6DNAH5
Genes (6): CCDC40, DNAAF11, DNAH1, DNAH11, DNAH5, DNAI1
